Gene lists read by software from the paper's tables and supplementary files (Rummagene). Names were converted to human gene symbols, whatever the organism studied; row order is not kept.

Genes (10): ATP5PF, F10, F11, F12, F2, F3, F5, F7, F8, F9
Column: biomimetics-09-00677.nxml-Table_1-Serial_Number; biomimetics-09-00677.nxml-Table_2-Function; biomimetics-09-00677.nxml-Table_3-Function; biomimetics-09-00677.nxml-Table_4-Serial_Number

Paper: PMC11591767
